Paper: PMC5955113
Gene lists read by software from the paper's tables and supplementary files (Rummagene). Names were converted to human gene symbols, whatever the organism studied; row order is not kept.

Column: oncotarget-09-23636-s004.docx-0-Proteins
Caption: containing 159 groups of proteins and 28 groups of TFs (Supplementary Figure 1 and **Supplementary Table 3**)
Genes (103): ABL1, APC, BAD, BCL2, BCL2L1, BCL2L11, BCL9, BCR, BID, CASP10, CASP3, CASP6, CASP7, CASP8, CASP9, CCND1, CDK2, CDK4, CDK6, CDKN1A, CDKN1B, CDKN2A, CDKN2B, CEBPA, CFLAR, CHD8, CIRSR, CTNNB1, CTNNBIP1, DAXX, DFFA, DFFB, EGFR, EIF4B, EIF4EBP1, ELK1, ELK4, FADD, FAS, FLT3, FOS, FOXO3, GRB2, GSK3B, HIF1A, IGF1R, JUN, KIT, LEF1, MAP2K3, MAP2K4, MAP2K6, MAP3K1, MAP3K14, MAP3K5, MAX, MCL1, MDM2, MECOM, MLST8, MTOR, MYC, NCOR2, NCSTN, NFKBIA, PDPK1, PIAS2, PPP5C, PSENEN, PTCH1, PTEN, RAB23, RB1, RHEB, RIPK1, RPS6, RPTOR, RUNX1, RUNX1T1, SKP2, SMAD1, SMAD2, SMAD3, SMAD4, SMO, SNW1, SOX17, SPI1, SRF, STK11, STK36, SUFU, TFAP2A, TNFRSF1A, TP53, TP53BP2, TRADD, TRAF2, TSC1, TSC2, WWTR1, YAP1, ZBTB16
